Gene lists read by software from the paper's tables and supplementary files (Rummagene). Names were converted to human gene symbols, whatever the organism studied; row order is not kept.

Genes (8): ALDOA, ENO2, ENO3, LIPA, PGAM4, STARD3NL, TPI1, TSPO2
Column: v1.xml-Table_2-Unnamed_0

Paper: PMC6214671
